Paper: PMC11696763
Source: Rummagene, which extracts columns of genes from supplementary tables. Genes are given as human symbols even where the study used another organism, and not in the table's order.

Column: 41598_2024_79298_MOESM7_ESM.csv--Table_S1_Differentially_expressed_genes_including_ZNF560_were_screened_out_between_normal_and_tumor_tissues
Genes (115): AKR1D1, ALPP, AP3B2, ASB15, ASIC3, BNIP5, CA8, CACNA1G, CDHR1, CHGB, CHIT1, CHRND, CKM, CLCA4, CLDN17, CNOT12, COL2A1, COMP, CRABP1, CRISP3, CSRP3, DDN, DKK1, DMRTA2, DNTT, ENO3, EPCAM, FBXO39, FDCSP, GLB1L2, GPR50, GPX2, GRIN1, GRK1, GSTM1, GUCY2D, HJV, HMGB4, HOXD11, HSPB3, IFITM5, ISX, KCNA4, KRT6A, LCN2, LECT2, LMOD2, MAGEA1, MAGEA4, MAGEA6, MEOX1, MEPE, MMP23B, MS4A3, MYBPC1, MYBPH, MYF6, MYH1, MYH7, MYL11, MYPN, NECAB2, NEUROG2, NR4A1, NR4A3, OR11H6, OR13C3, OR6C70, OR7A5, PCLO, PENK, PHOX2B, PKP1, PNMA5, PPDPFL, PPP1R3A, PRR9, PSD2, PYGM, RNF208, S100A2, SACK1G, SCGB3A2, SCNN1D, SGMS2, SH2D1A, SLC15A1, SLC29A2, SMTNL2, SMYD1, SOST, SPEM2, SPIRE2, SRL, SRY, STMN2, STRC, STXBP5L, SYCE1, SYNPO2L, TBX20, TCAP, TECRL, TEX28, TGM4, TMOD4, TNNI1, TPSAB1, TRIM54, TSPEAR, VAT1L, WNT9B, ZFP57, ZNF560, ZNF99
